Paper: PMC10808905
Gene lists read by software from the paper's tables and supplementary files (Rummagene). Names were converted to human gene symbols, whatever the organism studied; row order is not kept.

Column: main.nxml-Table_1-RBP
Genes (16): SRSF1 TAF15 AGO2 TIAL1 MOV10 CAPRIN1 TIA1 FUS ALKBH5 ELAVL1 ZC3H7B HNRNPC EWSR1 QKI TARDBP PUM2

Column: mmc2.xlsx-RBP-24-The_data_statistics_of_the_RBP-24_dataset; mmc3.xlsx-RBP-24-Performance_of_iDeepE_EDCNN_and_DeepFusion_in_AUC_MCC_and_F1_score_on_the_RBP-24_dataset; mmc3.xlsx-non-redundant_RBP-24-Performance_of_iDeepE_EDCNN_and_DeepFusion_in_AUC_MCC_and_F1_score_on_the_non-redundant_RBP-24_dataset; mmc3.xlsx-Sub-model_comparison-Performance_comparisons_of_DeepFusion_with_its_sub-models_in_the_RBP-24_dataset
Genes (14): TIAL1 ALKBH5 ZC3H7B PUM2 EWSR1 MOV10 TIA1 FUS QKI CAPRIN1 TAF15 HNRNPC SRSF1 PTBP1

Column: mmc2.xlsx-RBP-120-The_data_statistics_of_the_RBP-120_dataset; mmc4.xlsx-RBP-120-Performance_of_iDeepE_EDCNN_and_DeepFusion_in_AUC_MCC_and_F1_score_on_the_RBP-120_dataset; mmc4.xlsx-non-redundant_RBP-120-Performance_of_iDeepE_EDCNN_and_DeepFusion_in_AUC_MCC_and_F1_score_on_the_non-redundant_RBP-120_dataset; mmc4.xlsx-Sub-model_comparison-Performance_comparisons_of_DeepFusion_with_its_sub-models_in_the_RBP-120_dataset; mmc5.xlsx-performance-The_performance_of_DeepFusion_with_single-_and_bimodal_inputs_on_the_RBP-120_dataset
Genes (120): TRA2A FXR1 RPS3 BUD13 HNRNPU FASTKD4 NSUN2 EFTUD2 SUPV3L1 DGCR8 AQR AARS1 HNRNPUL1 WRN LARP7 EXOSC5 HNRNPM ZNF800 ZRANB2 AKAP1 XRN2 SND1 PTBP1 TAF15 SF3B1 FAM120A SAFB SDAD1 RBFOX2 GTF2F1 EIF3G DDX6 EIF4G2 DDX51 SF3B4 UTP3 CSTF2T SMNDC1 WDR43 PABPC4 NIPBL PHF6 HNRNPC GPKOW PUM2 YWHAG MTPAP LIN28B HNRNPL GEMIN5 ZNF622 DDX21 SBDS AATF TARDBP PRPF8 UCHL5 RBM22 TIA1 SLTM CPSF6 LSM11 METAP2 HLTF DDX52 PPIL4 FASTKD2 NONO UPF1 NCBP2 DDX3X ILF3 EWSR1 RPS11 WDR3 KHDRBS1 FUS XRCC6 FMR1 ZC3H11A U2AF1 ZC3H8 SRSF7 UTP18 SERBP1 DHX30 ABCF1 DDX42 DDX24 FXR2 GNL3 NPM1 PUS1 RO60 AKAP8L YBX3 LARP4 APOBEC3C SRSF1 FTO RBM15 PUM1 PCBP1 DROSHA SLBP DDX55 AGGF1 KHSRP IGF2BP2 HNRNPK SSB NOLC1 IGF2BP1 GRWD1 CPEB4 QKI HNRNPA1 SAFB2 MATR3 U2AF2
